Paper: PMC8108532
Source: Rummagene, which extracts columns of genes from supplementary tables. Genes are given as human symbols even where the study used another organism, and not in the table's order.

Column: mbc-32-869.nxml--Gene_symbol
Caption: that account for spatial regulation. Soluble tubulin, in contrast, only decreases by 0.7-fold. In **Table 1**  Summary of microtubule-associated proteins (MAPs) that may slow down plus-end depolymerization rateMAP4EML2EML4EML1MAP7MAP1BMAP1SMAP7D1MAP7D2
Genes (9): EML1, MAP1B, EML4, MAP7D1, MAP4, MAP7, EML2, MAP7D2, MAP1S

Column: mbc-32-869-s002.xlsx-Sheet1-Gene_Symbol
Caption: Click here for additional data file
Genes (24): CKAP4, MAP1B, KIF2A, EML4, MTUS1, DLGAP5, EML2, HMMR, MAP1S, EML1, TPX2, CLASP1, STMN1, MAP4, CLIP1, MAPRE3, CKAP2, MAP7, MAP7D1, MAP7D2, CKAP5, MAPRE1, KIF2C, CLIP4
